Paper: PMC11578098
Gene lists read by software from the paper's tables and supplementary files (Rummagene). Names were converted to human gene symbols, whatever the organism studied; row order is not kept.

Column: fvets-11-1492769.nxml-Table_2-Criteria_number
Genes (8): C6 C4A C12orf57 C7 C2 C5 C9 C3
